Paper: PMC3104673
Source: Rummagene, which extracts columns of genes from supplementary tables. Genes are given as human symbols even where the study used another organism, and not in the table's order.

Column: v1.xml-Table_3-Gene_Name; v1.xml-Table_4-Population
Genes (16): TLR9, GP1BA, TIMP2, F13A1, IL6R, MMP9, VWF, HSPG2, ELN, FLT4, MMP10, CRHR2, COL1A1, FGF4, TLR4, FN1

Column: v1.xml-Table_5-Population
Genes (61): ELN, FGF4, COL4A2, MMP16, TIMP2, LPL, THBS4, PTGS1, TLR4, PTGER4, PTGER1, TAP1, CCR2, MMP11, RNASE4, CCL2, REN, FN1, SERPINC1, APOE, F2, MMP1, COL1A2, PTGER3, MMP17, CRHR2, F13A1, VWF, SPPL2C, HSPG2, EDN1, IGF1R, PLAU, COL1A1, GP1BA, IL6R, TNFRSF1B, IL2RA, IL1B, TLR6, NPPA, COL3A1, IL12B, IL10, CSF1, SERPINE1, TNR, TLR9, TLR3, IL4R, IGF1, COL4A1, TBXAS1, CSF2, COL4A3, MMP10, MMP9, MMP15, FLT4, CD55, IL9

Column: v1.xml-Table_6-Population
Genes (5): ELN, COL1A1, MMP9, FGF4, CRHR2
